Gene lists read by software from the paper's tables and supplementary files (Rummagene). Names were converted to human gene symbols, whatever the organism studied; row order is not kept.

Genes (16): CD177, CLCA1, EEF1A1, FADS2, HLA-DQB1, HLA-DRA, IFI6, IGF1R, LYZ, MUC5AC, PDE4DIP, POSTN, S100A8, SCGB1A1, U2AF1, WAC
Column: 12859_2016_Article_1195.nxml--Gene; 12859_2016_Article_1195.nxml--DESeq2_Centroids; 12859_2016_Article_1195.nxml--edgeR_Centroids; 12859_2016_Article_1195.nxml--edgeR_RSEM
Caption: put the most reliable results in the top of their gene ranking (see Table **7**)  Rankings of the genes for the simulated dataPDE4DIPPOSTNFADS2IGF1RIFI6WACU2AF1MUC5ACS100A8NSUN5P1false positiveHLA-DQB1CD177HLA-DRASCGB1A1CLCA1LYZEEF1A1

Genes (14): CD177, CLCA1, FADS2, HLA-DQB1, HLA-DRA, IFI6, IGF1R, LYZ, MUC5AC, PDE4DIP, POSTN, S100A8, SCGB1A1, WAC
Column: 12859_2016_Article_1195.nxml--Same-expression_Possibility

Genes (15): CD177, CLCA1, EEF1A1, FADS2, HLA-DQB1, HLA-DRA, IFI6, IGF1R, LYZ, MUC5AC, PDE4DIP, POSTN, S100A8, U2AF1, WAC
Column: 12859_2016_Article_1195.nxml--Cuffdiff_TopHat

Genes (14): CD177, CLCA1, EEF1A1, FADS2, HLA-DQB1, HLA-DRA, IFI6, IGF1R, LYZ, MUC5AC, PDE4DIP, POSTN, U2AF1, WAC
Column: 12859_2016_Article_1195.nxml--DESeq2_RSEM

Paper: PMC5123383
